Paper: PMC5515408 (part 2 of 2)
Gene lists read by software from the paper's tables and supplementary files (Rummagene). Names were converted to human gene symbols, whatever the organism studied; row order is not kept.

Column: pone.0180147.s013.xlsx-CME_Annotation-Gene_Symbol
Caption: after doxycycline–induced MYC overexpression [28] and obtained similar results (S5 and S8 Figs, and **S3 Table**)  Gene ontology of MYC-bound C’ME and NE sites in U2OS cells.(XLSX)  Click here for additional data file
Genes (2106): RPL11, FAM217B, GAGE2B, NR1D2, SNX17, DHCR7, KLHL21, ARFGEF2, COMMD5, JADE2, RAB29, PAGE2B, HBP1, MCOLN1, RFC4, GAR1, AGGF1, GEMIN8, NAB2, DHX33, VPS50, POLI, ZMPSTE24, SYNRG, NANP, VPS26C, IFT38, ZBTB2, GFUS, KBTBD3, ECSIT, GGA2, AGPAT5, UMPS, TXNDC11, STUB1, H1-10, AXIN2, LPIN2, CCDC85C, CRACR2A, AKAP8, MIER2, GSDMD, CD8A, BCAP31, SLC43A3, LRFN4, CDK20, C1QL2, EEF1D, AHNAK2, PUM3, APEH, LRRC3, FAR1, KHDRBS1, ANKRD13B, ZNF598, PRELID3A, RXRB, RPL22, RHEB, HES4, ZC3H10, PPAT, TUBA1C, PSMB3, ERCC6, S100A10, CORO7, ZNF628, CCDC71, GTF2B, HILPDA, DCPH1, MCIDAS, CHLSN, ZFYVE27, NETO1, ALG3, CNDP2, PTGR2, SFXN4, ACCS, COX6A2, PES1, GTF2A1, TXNDC5, SYDE2, PLAGL1, PCK2, TMEM185B, DCUN1D4, XPO4, KICS2, ATP5F1A, SIN3B, GIPC1, KIF2A, GMNN, REXO2, ZNF417, ATIC, TGFB3, WDR43, SMAD7, SLMAP, COTL1, TRAPPC8, PRMT1, CHRM1, AKAP10, HIF1A, TMEM167B, MTERF3, PRAF2, MFHAS1, SEMA3E, PACRGL, MAT1A, ARMCX1, SMIM1, DNA2, MTHFD1, RCC1, ADRA2B, TUBG2, DIS3L, SLC25A17, ACOT7, GAPDH, RELL1, E2F6, NOPCHAP1, CEP152, TRIM33, SAYSD1, LRFN2, DPP7, IFRD2, GGCT, SNX5, SET, LCLAT1, LAMB1, RAB31, PPP1R12C, CLUH, MTFP1, KREMEN2, TMEM272, SYPL2, RAD23A, CGAS, BEND3, PARVB, BOLA1, PHKG2, BTNL8, MRPS9, LTV1, TLCD1, TEX10, BMP2K, MYO19, CRIM1, RPL19, BATF2, PDPR, C1QBP, CPEB4, SF3B1, SUN1, NTHL1, RNF125, ZNF778, CCNB1IP1, STK35, PDGFB, BTC, RNPEPL1, TPM2, NUP35, METTL1, CD164, RHOBTB3, DNAJC1, EIF3K, CAMKK2, S100A16, UBE2D3, HMBS, DECR2, PKIB, NFIA, PRKAG2, COL17A1, RETREG2, LAMTOR4, CR2, ABCA3, IPO4, KHK, LPCAT4, ITGB1BP1, WDR46, TMEM120A, NAA15, EEPD1, FKBP5, DERL1, E2F3, RITA1, PSMB10, CAMKV, HPD, RAI14, NUP88, BICD2, TCHP, BID, NSD3, DDB1, PPIA, GBE1, METAP1D, VPS37B, APEX1, USP14, EMC2, LRRC37A3, ATP6V1C1, DDT, TEX264, FANCC, IMPA2, TMED1, RNF115, PFN1, GET3, MUC2, EPB41L3, NIT1, PGAP2, GPR180, POU4F2, DYRK2, YBX2, NOP56, CUL5, GRIN1, ATXN3, CLDN7, MTCL2, GTF3C4, AFG2B, ANGEL1, CUX2, SLC35B2, NPM1, SEC24D, SYT14, UBXN1, KLF11, HSPBAP1, SYNCRIP, PNPLA3, PRDM2, POLR3E, BMPR1B, BHLHE40, KIAA0513, WDR35, CAMK2N2, ZBTB11, UPF2, ACY3, ARID3A, BRCA2, ELOVL4, ZMYM6, MTX3, ST3GAL4, PTPRF, MAN2C1, CHD9, TBCB, OGDHL, NXT2, SMARCA2, SNU13, MELTF, DHX35, PKN2, SH3RF3, SLC16A13, RTN4, AGTPBP1, MICAL2, EEF1A2, NPAS2, DUSP14, DYM, GET4, DOLK, HSPA5, AGPAT4, FEM1A, FAAP100, TMEM18, TRAPPC2L, ZCCHC3, SFT2D2, RNF138, HMGCS1, NR2C1, TRMT61A, XPO1, BOP1, FAF1, NATD1, PTMA, POLE4, SERPINE1, SMIM11, PHF24, LTO1, NLE1, CTBP2, MEGF11, WDR4, RRAGB, MAPRE2, FAM120C, ZNHIT2, COPS9, RAB11FIP5, ISOC1, DCTN1, A2ML1, ADSS1, EPOP, C7orf25, STMN2, RBM15B, TONSL, TPCN1, CERK, COPZ1, SCLY, IL32, TRIP10, TBC1D4, MBTPS2, SLX1A, NUDT9, ZBTB10, SIRT1, BCOR, REV1, LTAP1, LEF1, ATG14, PLA2G4F, CAD, CIMIP2C, MFSD1, GALT, STK25, RHOG, NOP14, USP9X, MATR3, SLC36A1, CAMSAP1, CDH24, PPM1H, ALDH18A1, ANKRD33B, TFB1M, SLC7A8, NT5DC3, IGFBP5, COMMD8, KIDINS220, ERI1, PDE12, HACL2, CLDN12, FOSL1, MRPL45, MAP7, ACSL1, FEZ2, NBEAL2, RILPL1, KLHL22, TMEM192, ADIRF, TRIM46, RAB11FIP1, ORC4, ZFTRAF1, FOXP4, MTMR10, GTPBP3, ATF4, BATF3, MSH6, MSN, CSNK1E, NAP1L1, IFT81, SPOCD1, MCM9, TUBB4B, NTPCR, SATB2, PDZD8, PA2G4, MTHFD1L, CNNM4, TSHZ1, FDX2, ANKRD28, QSOX1, ZNF124, PPARGC1B, ADAR, RPS2, RNLS, SCFD2, B3GAT2, RNMT, HOMEZ, THAP5, FBXW8, CASKIN1, FMC1, LIMD1, HINFP, SETD1B, DENND6A, GTF3C2, DDX3X, ESYT1, TGFBRAP1, EDA2R, STAC, DCTN4, ZNF318, ISL2, DRC9, HSPA9, ZBTB7B, SMYD2, RPL10, RAP2C, CLPSL2, UNG, ZNF771, FOXJ3, C17orf100, IKZF5, MBTD1, ARHGEF10, UTP18, USP3, TCEAL4, CIPC, NLRP6, RIOK2, HTATIP2, SEPTIN11, FRA10AC1, AKT1S1, HPS1, NSUN2, ZZZ3, PACSIN2, UQCC2, PRRC2C, DNPH1, CFAP298, GADD45B, BMP4, CCDC86, RRS1, GPRC5B, PGGHG, USP31, CAMK2D, MUTYH, SLC27A1, ZNF251, COG1, PPRC1, LUC7L3, SEC31A, HOXD1, DUSP2, FANCF, TBC1D15, LRCOL1, MPG, PI4K2B, TXLNB, TRABD2A, IGF2R, LEPROTL1, IGSF9, SETDB2, PAICS, DHPS, ZNF8, SLC33A2, TENT4A, SH2D5, AP3D1, APBB3, PEX10, DOHH, BTBD7, PEX7, ALKBH8, SLC6A8, MYO1C, LMNA, TEF, DDX39A, UBE2C, VARS1, SHISA3, SUSD5, TESK1, ARHGAP24, BRIX1, DGKH, COA7, HDAC4, LONP1, FARSB, TALDO1, C2CD2, EZHIP, UQCC6, UTP20, TNFRSF8, EARS2, TET3, TIMP2, PKN1, PREX2, TDG, CCN2, RHOD, BRD9, PDE4A, PNPO, DNAJB12, TMEM229B, ANKRD40, CCDC9, ARHGEF1, PIM3, AP3M2, HCFC2, SMIM12, ARHGAP12, EWSR1, ABHD6, MPP3, RBM4, NOCT, SNX8, FAM90A1, UNCX, DDX59, CLN6, PUM2, TM2D3, LFNG, SPRYD4, CDK5R1, TMEM14C, RIOK1, HOMER1, UCP2, GMPPA, AVEN, CDK4, SUPV3L1, TMEM131, PNMA1, STARD10, CREBRF, HMGA2, HSPH1, ZCCHC7, LRP8, LAMP1, HAGHL, HSP90AB1, TOR3A, TBC1D5, QDPR, CKMT1B, CAMKK1, PHB1, HDHD5, CAST, SPHK1, GTF2E1, RPS9, VAPA, PLEC, TRPM7, SLC2A4, CREB5, BCAT1, BLOC1S1, ZNF460, TNFRSF21, TCF25, HNRNPU, INTS14, TMED3, CASP8, TMEM265, ZNF860, ERN1, ZDHHC23, UBXN6, LEPROT, GPAT2, FZD7, CD55, CDV3, NOL6, TRMT11, RELL2, MROH5, PDCD2L, SIAH2, POLR1D, PEX5L, ELAVL3, ELOVL1, UGT8, TACC2, HAGH, IRS1, GAA, TFDP1, COMMD4, SLC25A10, TCOF1, HMGN4, JMY, PGRMC2, VPS33A, RFESD, ANO5, NFKBIA, ZNF529, RIMKLB, HERC3, ASIC1, MFSD11, NDUFAF8, QTGAL, FUZ, GCSH, RPS6KA2, ZNF219, SFRP1, SYNPO2, DIAPH2, RRP12, ZBED3, ERVMER34-1, HCFC1, RPL27A, TMC6, TEAD3, PRKG1, SGSH, MACROD2, CTIF, RTN4RL2, TRIM44, SMYD3, NABP1, YDJC, MEPCE, PHF7, MYB, CNOT4, PDCD4, RARA, PTGES2, C1orf216, YBX1, ZCCHC2, DUS3L, CDC42EP1, SIM2, PALM2AKAP2, ACY1, UBR5, PIERCE1, CGREF1, SLC35G2, BYSL, SACK1G, NDUFA11, SDR39U1, GEMIN7, DIABLO, SETD4, NFIL3, NKAIN1, NAA50, PSEN2, SLC6A6, GGTA1, RNF146, SPG21, LASP1NB, NAPA, SHISA5, SLC38A9, TXNRD2, SHMT2, AHSA1, NFIC, CALR, SCCPDH, CCDC47, NOC3L, BCL11A, HNRNPD, RPIA, CADPS2, PLCG2, COMMD6, PLPP2, CDK10, TENT2, TELO2, NRXN2, DLGAP1, MACROD1, RXYLT1, DNAJC8, TBCEL, LIN52, TMEM120B, ISM1, XYLT2, RIOX2, FOXN2, DCAF17, GTF3C6, MLXIP, PRR5, ALDH1L2, SLC20A1, FUNDC2, HEATR1, LRRC47, GLRX2, AUTS2, NAA10, FLAD1, GRPEL1, CKMT1A, SNX16, PRDX1, USP49, SLC4A2, FLVCR2, BCAM, TIMM44, DHX40, GPSM2, GTF3A, INO80, CAPN10, CPLX3, ARHGEF3, FERMT1, C10orf53, SLC7A5, PALB2, CCDC6, PALD1, ZNHIT6, NR1D1, IRGM, ANKRD12, KANSL1L, CORO2A, P2RX5, XRN2, SERPINE2, STAT6, KAT6A, TBC1D17, NUCLEOLIN, URGCP, PPP1R3F, GSPT1, RPUSD4, BPTF, CACNB4, NEURL2, HSPD1, LOXL3, FAM161A, SH3BP2, LMBR1, ATAD3B, SH3GL1, BMP6, FGF9, HKDC1, PHF10, NFIX, SLC16A7, TBC1D14, PPP6R1, QTRT2, UBXN8, LSS, CHORDC1, COMMD10, PRPF19, ATF7, ATG3, LTBP4, ZBTB40, TRAF3IP2, ANXA4, CCDC126, NADK2, RPN1, EFNB1, NRG2, PSAP, STBD1, WEE1, VPS36, USP46, WDR89, ATP5MC1, TBL1X, PTPRS, TOM1, BHLHE41, RCCD1, EXOSC5, MINK1, RCHY1, ZFPM1, NAA25, FOXK2, PLEKHF2, ATG16L2, SLC39A14, AADAT, ZC3H18, TNPO2, CFAP68, MRTO4, SNIP1, NARS2, MRPL15, PFAS, WDR90, FNIP1, CDK5RAP3, HUNK, ZC3H4, C9orf85, CANX, C14orf39, IGDCC4, OGFR, MIB2, ARHGAP6, IL12A, SGTA, AKAP1, RASA4, WNT10B, RLIG1, SLC25A6, CAMK2G, ATRAID, DMKN, UPP1, NAA38, IER2, EIF4H, CAMTA2, ITGA6, SLC12A9, CACUL1, SLC39A11, EIF3A, LGR5, DHX37, EGFR, BIN1, ZNF565, GALNT2, U2AF2, CAMTA1, YBX3, PTBP1, MGA, CTSB, SECISBP2, DMAC1, RPL23, CNIH1, NCBP1, TET2, ZFP62, EIF2B5, RPRML, HSPG2, SLC7A2, ZNRF3, UTP11, DPY19L2, PWP1, ADAMTS17, U2SURP, NCOA6, DUSP28, ABCC1, MON1A, ESRRA, SLCO5A1, LYAR, GPRC5A, CD63, MIIP, HELT, NAGLU, GALK2, FRMD8, TMEM268, ASS1, ANAPC4, TBK1, AIG1, MATK, TIMM8B, NEURL1, AP5Z1, MCMDC2, GNL3, MAT2A, KATNB1, YTHDF1, CTTN, GPC1, FOXO1, JADE1, METTL16, VKORC1, AMDHD1, MRPL27, DCK, GATA5, PCCB, MRPL20, IMMT, AMIGO1, NPM3, COLEC11, TIAL1, BEX2, KIFC1, FAAP20, COLEC12, ARMC6, RASD2, PLPP4, NDUFAF2, SNAI1, ANAPC13, GATD1, USO1, PIP4P1, HMGB1, SRRD, RBBP4, PHLDA2, ULK3, EFNA5, NOL7, UBE2V2, CCDC125, ORAI1, ALOXE3, SMPDL3A, GNA13, SMAD9, NUP153, ADNP2, MSL2, INTS3, TFRC, B3GALT6, ZNF580, UHRF1, GTF2H1, PPIF, MAFK, WDR75, PDK2, DNAJC16, ADCK5, SAP25, CDKN2D, GNAI1, PFKFB3, TEAD4, KLF16, NUDT19, GNL2, ING5, AATF, CBX5, RNASEH2B, METTL26, OTUD1, TIMM8A, CCDC124, GALNT14, SLC35F2, ACO2, ZDHHC8, TTLL11, CCDC61, SLC25A46, TERT, DUSP1, ZNRF2, CHSY1, PPP1R3E, NDUFAF6, LIN54, OPRD1, ZNF57, UBAC1, DDOST, ACAT1, SLC25A13, SOCS5, CBR1, NNT, CPA4, PHGDH, ITPA, LPCAT1, PRKAR1A, RAP2B, ACTN2, NR6A1, GUCY1A2, ARPC5L, COPRS, TMEM132E, CNIH3, ATL2, ERF, NARF, MEX3A, PAIP2, ZNF566, ZNF114, ATP6V1H, CHST11, SPPL3, TRIM14, SLC60A2, ATOSB, KPNA4, MLX, POLB, DBI, SUMF1, MTSS2, SSR1, PRDX4, PHF20L1, DOC2A, PUS7, ABCG2, MDN1, ESF1, KDM2A, WDR36, NEK1, ELOVL5, SLC38A7, ADAMTS6, LIG3, TAFA4, DFFA, SMIM19, PRPF40B, TRAPPC9, ZNF814, ACAD9, PGP, USP36, NREP, KPNA3, SLC25A39, PLK1, PIK3IP1, EPHA8, CRABP2, RCAN1, UFSP1, CDIN1, IMMP2L, SLC35H1, CD2BP2, SLC19A1, DPAGT1, P3H4, KDM4C, BAG1, BCL2L13, MED28, ST6GAL1, ACTL8, FRAT2, UTP25, NT5C, CEP95, PPA1, ZNF485, QTRT1, TMEM263, GOLGA8A, IPO7, TRIB1, MRPL48, PRIM2, GSS, MXD1, TMEM184A, NME4, ZNF691, SLC25A25, ZBTB7A, POP1, CMC1, EIF3B, CDCA4, MAPK8, SNRPA, CNTLN, PLD6, DCAF4, COMMD9, ADCY3, MSL3, THAP12, SRFBP1, SEC24A, NGLY1, C3AR1, LCORL, NAGPA, AK4, KLHL12, DGLUCY, PDE2A, ARMCX6, DDIT4, LDHA, RRP9, GTF2IRD1, ATP6V0E1, SEC23IP, PARG, FLCN, ZNF239, BNIP1, ADGRL1, HIRA, CEP83, PRDX6, ANAPC7, NOL4L, CHRNA7, ZNF747, RLF, PRDM15, SPART, HPSE, C10orf143, FAM174C, ZC3H11A, NR2F2, RANBP1, WWC2, PNMA6A, MCUR1, PGCKA1, VPS8, C1QL1, METTL3, IRF9, WDR17, UBE2Q2, PLA2G4C, RPL30, KLHL17, QSOX2, HOXD9, ADAT1, D2HGDH, SCRIB, PSMA1, NUTM1, UBA1, RFX7, PURG, ARRB2, HSF2BP, THAP4, PITPNC1, UVRAG, SYBU, LIN7B, CMTM7, NTSR2, ZHX2, RUSC1, TRIP6, MNT, RPS23, PLA2G4A, SYNGR3, MTR, ZNF296, UCKL1, CLCN7, CCNG2, MTCH2, HNRNPUL1, SLC75A1, CNPY3, PDX1, ARC, SYT5, BAG4, ELAVL4, DIP2B, PCGF1, ADCK1, ZNF593, DNAAF2, RHOBTB1, SRSF6, GFOD1, CITED2, AKR1A1, SEPTIN9, RUFY3, TAF1D, ALDOC, PUS1, KHSRP, NMNAT2, NME1-NME2, KIAA0586, TNKS2, IKBKG, POLR3A, NADK, PIEZO1, TLL1, DHDDS, TSPAN4, KCNK5, FEN1, RBBP6, NUP210, GTPBP1, LTBR, NOD2, PRKCE, OTUB2, KCNQ5, AMER1, RHBDF2, NR0B2, GALNT18, HOXA11, METTL17, PRMT2IP, SRM, ISOC2, DHODH, INSR, EFCAB10, HSBP1L1, KNOP1, GEMIN5, NICOL1, HADHA, CEP85, NPTX1, SMIM20, RAB35, MAPK1, SLC2A4RG, ITFG2, KLF10, FBXO5, BCL9L, TRNT1, PTPMT1, GALNT7, EZR, WASHC4, TXN, POLR2H, MEX3D, MTDH, GATA4, C12orf43, CRCP, TRIM37, ARSG, AFF4, PDHB, PSCA, ENOPH1, EVA1A, NOL3, SCD, TTI1, INO80C, L3HYPDH, SLC25A36, COMMD3-BMI1, AKAP11, ATP6V1A, RAB11FIP2, PRMT6, SMG5, SLC6A9, RRAGC, MRPL3, HSF2, STN1, KIF6, PLEKHG2, REX1BD, USP28, MTAP, MAP3K21, MAP9, TASOR2, SLC25A33, CYP2U1, NINL, URB2, KCTD15, HSPA8, GIT1, TRMT6, TM9SF4, SMIM26, SMG1, IRF2, TCFL5, BRD2, AFG3L2, TLE6, BEAN1, EEF1B2, STRBP, NTMT1, HNRNPF, CHAMP1, MAPK12, OR2Z1, TRMO, ATXN2, RAD50, ZBTB35, SPATA2L, CCDC169, PEPD, FADS2, MARS2, ZFP91, PNPLA7, RRP7A, PSMC4, TIPE1, FBXO17, TFB2M, ZP3, ATP6V0B, EXTL2, SULT4A1, HAPSTR1, TTF2, CENPE, MARCHF8, BCL7C, TMEM109, PPP1R13L, PEX26, RABEPK, PRKCH, ISG20, USE1, USP6NL, ESD, CYP20A1, HAS2, SRP72, GYG1, FAM131C, PARP16, ZFP41, TCERG1, CISD1, S100A6, KIAA2013, DNLZ, IVNS1ABP, FKBP10, MGAT5B, SLC25A22, ALDH4A1, SPRYD3, GOLIM4, IP6K1, ADAMTS3, CUL4A, SLC33A1, RPL39, MAPKAPK3, MEGF9, PTCD2, SPNS1, VAC14, RAB3IL1, GID4, PSG6, GRID1, PINK1, PDP2, FAM168B, USP13, CUTA, ZNF292, SEC11C, WWP2, RSAD1, CLN3, PPP1R14B, MELK, EGLN2, POLR3K, EML4, FADS3, REPIN1, FBL, SFXN2, MCCC2, ZC3H8, SLC39A1, SCARB1, PLEKHB2, TSC1, RHEBL1, CENPM, AGL, RABAC1, GOLGA5, AHCYL2, SREBF1, PAWR, LCN10, ICOSLG, EIF3F, FDFT1, FDXR, ODC1, NFKBIE, DIAPH1, KHDC1L, RPS6KA4, STEEP1, CNNM2, UTP14A, CCNO, CBS, B3GNT3, PAGR1, POGK, KANK1, BCAS3, HOXA9, TATDN1, PUS7L, DPH1, PDE8A, LRRC8B, POGLUT2, MED11, SQSTM1, BROX, SLC35F6, EEF2KMT, ACTR5, KLF9, MIF, STMN1, NFIB, GHDC, PRELID1, XRCC2, RPS28, ADAMTS2, FAH, MINDY2, DNAAF5, CTSF, POLRMT, ETS2, MYDGF, FBXL5, GSK3B, TMEM243, PHF3, TNC, KLHDC3, SIGMAR1, PSME3, TZMP1, SCAMP3, TBC1D8, LAMC3, EN2, GPRC5C, ARF1, PHYKPL, TYSND1, CYB561, RC3H2, TAGLN2, ABHD2, EIF4EBP1, GABARAP, RCBTB1, HYAL2, GNPTG, GIGYF2, SETD6, SPAG9, CDKL3, RYBP, B3GALNT2, AVPI1, C9orf40, OTULIN, TATDN2, FBN2, PIP4K2C, FOXO3, ABR, C7orf57, GNS, YEATS2, RPF2, RAB40C, DNAJA2, NECAP2, CMIP, RNF145, RALGDS, MROH6, C19orf25, WNK3, NOP2, SPIN2B, CEP85L, THUMPD2, ANO6, FAABTP, HCN1, MSI2, OSBP2, MCRIP1, TFR2, CC2D1B, RAB7A, PPP1R3C, RASGEF1C, MBLAC2, KCNH4, ENTPD6, EXPH5, RAN, TXLNG, EXOSC2, COL5A3, PRKAR1B, RCL1, PCGF2, STAT5B, DKC1, PDCD6IP, KIF26A, TAF9, NANOS1, CENPP, NKX2-5, GPR176, SSR3, ESYT3, PWP2, EBF3, BBC3, GPR155, DIMT1, ENOX1, TSC22D2, NME2, PIM1, ALG1, GAREM2, CDKL1, LRTM2, MAZ, AMDHD2, ATP6V0E2, ITGB1, ITPRIPL2, KAT5, MPDU1, ARHGAP20, XKR9, BOD1, SLC6A15, TMEM114, EPM2A, TSR2, NXT1, AGO2, TMPRSS9, STX4, CHDH, RABEP1, RIF1, PTER, VKORC1L1, BTN3A2, ZNF202, SELENOH, CDX2, SELENOS, CARHSP1, RPS27A, YPEL5, SCN5A, ACLY, METTL13, STEAP3, FJX1, SLC25A19, UBE3D, MPHOSPH6, SHLD2, GUF1, EIF1AX, BMERB1, KLHDC4, CISD2, HEBP2, CSK, TREX1, MET, CLK2, TIMM13, TMC8, RIMOC1, CUL4B, RAPGEF3, LIMS3, MED13L, FOXK1, RNF152, HSD17B3, SLC30A1, SLC39A10, ZNF706, UBE2Q1, ASPHD1, ANP32B, ZNF181, EPB41, NACC2, ELP2, GNPDA1, TFAP4, PQBP1, SREK1, PPP2R3C, COMTD1, ZNF496, EEF2, ARMC1, CCND2, CDK2, UTP4, EBNA1BP2, ZNF783, RRP15, NRAS, UBE2G1, IPO13, CENPF, PPM1A, NUDC, PYCR2, C8orf58, SGMS1, TAF4B, ZMAT3, MCM2, SFMBT1, PODXL2, NUMBL, BAX, EIF4A1, MDH1B, SLC39A8, TRIM25, ENAH, DCBLD1, ATF7IP, TLE3, PDK1, ADGRF4, TAF12, IMP4, BUB3, ZDHHC9, ASPSCR1, RFX5, DPH2, EIF5A2, ATP1A1, PMPCA, INTS9, SLC35D4, HNRNPL, HERC1, RPP40, SH3PXD2B, ZNF616, EEF2K, IGF2BP1, SLC25A26, SCMH1, STK33, ATG5, GRWD1, FAM3C, FSTL3, MMP25, EFEMP2, ARHGDIA, FAM13A, GLYR1, BCL2L11, MAX, ARHGAP22, VGF, NAA40, MFSD12, ARF6, ZBTB33, MYBBP1A, LBR, PHF20, MRPL36, BHLHA15, PABPC4, PPP1R9B, ATG2B, G6PC3, ACTR3B, AGTRAP, NHERF2, LAMTOR1, RPA1, PLA2G12A, MCFD2, ATP1B3, XKR4, LYRM7, CCDC34, SLC29A1, MPV17, TOR1A, SPAG7, TAMM41, SOX8, PHPT1, UQCR11, ACHE, OGDH, MICU1, HSDL1, ADSL, ALDOA, ZNF367, NLN, GABRA5, KCTD2, CHRM4, SLC2A13, LAP3, COPS7A, NUDT11, CCDC57, ADGRG1, SUB1, LINS1, TMED10, SFT2D3, ZNF581, CDK7, SLC13A3, TRMT1, TCP1, DAZAP1, TDRD5, ZC3H6, NAT10, MPC1, HMGA1, POGLUT1, POLR1G, FAM117B, ZNF7, RPL13A, SNX2, PARPBP, TCEANC, FOXM1, POC1A, LRP3, SLC22A4, LARGE2, PARP6, HSF1, NOL8, RAPGEF5, GRIN2A, WDR81, CDH23, PDCD5, VSIG10L, VXN, HSPB1, GRIN3B, CHCHD4, PDIA5, CYRIB, CHSY3, THAP8, FBXL8, DCTPP1, TRIM9, SNAPC4, NR4A3, PER1, MTUS1, ACACA, GEM, TUBA4B, DIS3L2, HMOX1, PABPC1, UBIAD1, PCOLCE2, KCNG1, ANKRD17, CUX1, MXD3, BCL7B, DVL2, SLC35C1, RPS12, UQCC5, HGS, MIEN1, YAP1, UNC93B1, TBKBP1, EIF4G1, IFI30, GSX2, KANSL1, ZFP36L2, FBXO32, ATP7A, STIP1, HNRNPM, CNPY2, DHRS12, ABTB2, SLC30A7, EPC1, AMPD2, IMP3, PLIN2, TTC21B, POP7, RBM19, TAF1, KIAA0232, GMFB, C2CD4A, CSF2, FOXRED2, MTX1, EPB41L4B, PDSS1, VPS26A, AIMP2, PIK3R4, CCND3, FAM86B2, VPS16, SLC2A8, SLC25A38, WASHC2C, RBM3, UBA52, TSPAN17, SMNDC1, ST3GAL1, HES1, PRPS1, SYNGR2, PDIA4, BMAL2, ANXA6, MRM1, C11orf68, PLXDC1, JDP2, EXOC1, PRTG, SKIDA1, NEK6, MRI1, SYCE1, RRP8, URI1, SCAP, NFE2L2, SLC61A1, NUDT8, SLC1A5, RSPH3, APRT, SIAH1, DCAF11, ZNF74, LRIG3, LDHB, ALDH3A2, THNSL1, ACADVL, TRIM8, SOWAHC, TBC1D13, FGFR4, PNO1, WDR77, NINJ2, MMAB, HOXC13, POLR3H, SLC12A7, FBF1, ZSCAN2, PGM2, POLD1, ATF1, GPR39, PAK1IP1, PANX1, PLBD2, RPS17, TNK2, FBXL13, PANK3, PDP1, GLS, AEN, SEH1L, RASIP1, COX20, TUBA1B, DUSP7, HDAC2, CBX6, ZMAT1, SUCLG2, HSPA4, HERPUD1, GNL3L, KRI1, KDM6B, POLD2, HEMK2, ZC3H15, FKBP9, TSR1, CEP131, XBP1, TNFAIP3, WASHC2A, CDC16, PRPF39, DENND6B, SETMAR, GJC1, FAM216A, RREB1, TMA16, TPD52L2, DNAJB5, OR1A1, SLC37A3, OLA1, B4GALT2, PYCR3, MT1E, RRP1B, PYCR1, ATAD3A, NSMAF, ZNF331, DZIP1, WDR26, KLF15, B3GAT3, POLR3D, ANTKMT, KANTR, MLLT1, SLC71A1, RAD9A, RAD54L, SMAD2, RNH1, SLBP, MIOX, APC, SDC1, NEK11, TGFB2, ARRDC4, PPP1R3B, PLEKHN1, SMARCD3, ADK, GSE1, CDIP1, MTPAP, TOR4A, MCRIP2, ELL, TOP1, SLC9A7, CDH15, SORD, ZBTB24, LAPTM4B, SLC43A1

Column: pone.0180147.s013.xlsx-NE_Annotation_2-Gene_Symbol
Genes (133): PSMC3, CENPW, GEMIN6, PCP2, PLS1, KHDC4, PLAAT1, MYCBPAP, HIVEP2, NSMAF, MSH2, SMYD2, UBE2L6, ID1, SNX30, DYRK3, NDUFB3, ARL5B, STX16, MTF2, PGF, CAV1, TUBGCP3, MNAT1, ZNF350, MCRS1, ADCYAP1, GINS3, CCDC137, SEPHS1, TYW1B, KCTD1, SKP2, RNGTT, MATR3, CERS6, KLHL28, ANAPC7, CMC2, YES1, DISP1, TMEM165, POTEF, SLC6A6, BZW2, LIAS, PPIL1, P3H3, EMC3, GORASP2, COPS8, CBX7, GPS2, FBXO31, PIAS2, ZNF282, ATAD2, EEF1A1, VPS53, KPNA4, TATDN3, ARHGAP12, NUP107, MEN1, ZGRF1, HNRNPK, TRAF2, LAPTM4A, EFR3A, SORD, DNAAF3, EXOSC3, NUP42, NEMF, SPDL1, DTNB, SQSTM1, GAS7, NUBP2, TMX1, PABIR1, GPATCH3, POC5, ANKMY1, SIRAL2, KATNBL1, UQCC3, OCIAD1, DHX8, MTFP1, MTRFR, ZNF302, KLF13, BOD1, ZNF221, MRPS5, H2AC15, GTF2H2C, ETFBKMT, ANK1, SMARCAD1, GPX1, MYPOP, CSTF2T, NUDT17, SEPTIN7, KIFBP, TMF1, PIGL, NCAPG, THUMPD3, GTF2H2, GMPPB, BCLAF1, CFAP276, PRPF39, TMEM170A, HDDC3, ACTG1, SPIN1, TRIO, EIF3B, HECTD1, CYTH2, SH2D5, CFAP298, NDUFS8, EPS15L1, CCDC66, ATP6V0E1, INTS12, LIMA1, QRICH1
